Paper: PMC13511590
Source: Rummagene, which extracts columns of genes from supplementary tables. Genes are given as human symbols even where the study used another organism, and not in the table's order.

Column: v1.xml-Table_1-Gene
Genes (7): PRKAA1 PRKAA2 PRKAB1 PRKAB2 PRKAG1 PRKAG2 PRKAG3
